Paper: PMC7460647
Gene lists read by software from the paper's tables and supplementary files (Rummagene). Names were converted to human gene symbols, whatever the organism studied; row order is not kept.

Column: ijms-21-05932.nxml--Cytokine_pg_mL
Caption: Figure 4 [2,126,219]. These results are summarized and compared to other infectious settings in **Table 2**  Cytokine profile during diverse infectionsIFNγIL-1IL-2IL-6IL-8IL-10TNF-⍺IP-10MCP-1MIG
Genes (7): CCL2, IL6, IL2, IL1B, IL10, CXCL10, CXCL9
